Source: Rummagene, which extracts columns of genes from supplementary tables. Genes are given as human symbols even where the study used another organism, and not in the table's order.

Genes (15): ADCY8 ATOH1 CNIH3 DCX DPYS GRIK1 IRF4 KCNQ2 PRR5 PTGIS SKOR2 SLC9A3 SNAP25 SYNDIG1 TERT
Column: 41598_2020_Article_66197.nxml--Primers_pool
Caption: 5 ng of genomic DNA, 180 µmol of each dNTP, 68 mmol Tris-HCl pH 8.**3**  Genomic loci, primer sequences, their final concentrations in PCR reactions and the lengths of the obtained ampliconsP1DCATOH1C1Ql2CNIH3SLC9A3SNAP25P2ADCY8DPYSIRF4KCNQ2PRR5P3GRIK1PTGISSKOR2SYNDIG1TERT

Genes (10): ADCY8 C1QL2 DPYS GRIK1 IRF4 KCNQ2 SKOR2 SLC9A3 SYNDIG1 TERT
Column: 41598_2020_66197_MOESM1_ESM.docx-0-Genes
Caption: under ROC curve (AUC) for each marker with 100x repeated 5-fold cross-validation (Supplementary Table **S1**)  Supplementary Information

Paper: PMC7280523
